Source: Rummagene, which extracts columns of genes from supplementary tables. Genes are given as human symbols even where the study used another organism, and not in the table's order.

Genes (53): AKT1 AKT2 AKT3 ARID1A ARID1B ARID2 ASCL4 ATM BRAF CDKN2A COBL CREBBP CTNNB1 CUL3 EGFR EP300 EPHA7 ERBB2 ERBB3 FGFR1 FGFR2 FGFR3 FOXP2 HRAS KEAP1 KMT2A KMT2D KRAS MAP2K1 MET MGA NF1 NFE2L2 NOTCH1 NOTCH2 NRAS PIK3CA PTEN RASA1 RB1 RBM10 RIT1 SETD2 SLIT2 SMAD4 SMARCA4 SOX2 STK11 TP53 TP63 TSC1 TSC2 U2AF1
Column: mmc1.docx-0-Gene_symbol
Caption: Supplementary Table 1

Paper: PMC8633675
